Paper: PMC11844183
Source: Rummagene, which extracts columns of genes from supplementary tables. Genes are given as human symbols even where the study used another organism, and not in the table's order.

Column: 40478_2025_Article_1933.nxml-Table_1-Sample_code
Genes (6): SLC44A2, SLC44A4, SLC44A3, GNE, MYH2, SLC44A1

Column: 40478_2025_1933_MOESM1_ESM.docx-4-NPC2
Genes (53): MYO5B, ZEB1, SRL, CHRNA1, FREM2, MYOZ2, ENO3, LTBP2, MYBPH, TCAP, HS6ST2, NEGR1, NOX4, TCEA3, ABCC9, HOXA5, PTPRF, KIF1A, LDB3, SLC40A1, ATP1A2, COX6A2, CAPN3, KLF5, MYOD1, PSEN2, RYR1, LRTM1, DUSP26, RAPSN, PDHA1, STAC3, ABCB6, ERBB3, TNNC1, LMOD3, GPR161, TNNT1, KIF3C, PPP2R5A, TPM2, SORBS1, ARX, PREPL, DES, DPYSL4, ITGA7, ATP2A2, MYO18B, TNNC2, AIFM2, MYL3, GGA2

Column: 40478_2025_1933_MOESM1_ESM.docx-4-RRAGD
Genes (50): CXCL14, BUB1B, SORCS1, GLIS1, SNX30, DSG2, AGL, TRIM45, BDNF, PRXL2A, NES, PSEN2, TNNT2, CKMT2, PAWR, TBC1D3C, TRDN, ACTA1, NEB, CLDN6, PCDH10, TPM2, TTN, ACTN2, ENDOG, CHRNB1, RBM20, GRIA1, CASQ2, MYL4, JPH2, ELMOD1, SCARA3, MACROD1, ALPK3, EFHD2, PICALM, SLC39A10, CHRNG, ACADS, MYBPC1, RHOJ, UNC45B, TNNI2, MAF, COL6A3, MYH6, TNNI1, TNNT3, ATP2A1

Column: 40478_2025_1933_MOESM1_ESM.docx-4-DEPTOR
Genes (51): COXFA4L2, CXCR4, RASA4, TCAP, PKP2, TNNT1, SRPK3, MYL1, CLU, NEB, PYGM, MYH3, TNNI2, ZBTB42, TRIM63, NT5M, ANK1, DSG2, CENPF, HSPB3, MYL3, NEXN, CHRND, DCLK1, TGM2, TPX2, FBXL16, MPC1, NCAPH, MEX3A, LAMA2, SLC25A4, TTN, SEPTIN4, IL17B, UST, PTGDS, MYH7, SREBF2, SEMA6D, MYBPC2, AFG2A, SHMT2, COL4A1, ID3, NCAM1, FANCE, CADM2, MYOT, PCDH7, MYOZ2

Column: 40478_2025_1933_MOESM1_ESM.docx-4-PRKAG3
Genes (53): VAMP5, ARHGAP6, SCN4A, TRIM54, PRUNE1, TMIGD2, HIPK3, COLQ, GYG1, DPYSL5, ABLIM3, ACTC1, KLHL40, CREB5, MYH8, TEAD4, CADM4, MYL3, NEB, ALPK3, RGS5, ENDOG, JAG2, MAPK4, ABCB9, CSPG4, CAMK2B, EFHD1, RGS2, NEDD4L, FLOT1, CCNB2, CD24, MLLT3, APOBEC2, ITGB1BP2, SYT6, ACACB, GADD45B, NEK6, ECH1, ACTA1, ECI1, ACTN2, VASH2, TNNI3, RBM20, MYH3, REEP1, CD36, SLN, BIN1, DES

Column: 40478_2025_1933_MOESM1_ESM.docx-4-SGK1
Genes (53): GATM, EPAS1, STK3, GYS1, EYA4, TNNT3, JAG2, CENPE, MB, SMYD1, PDE1C, SPEG, ITGA7, COL16A1, CDH2, HSPB2, FHOD3, CKM, MYOT, MYH6, CHCHD10, PREPL, BLCAP, TMEM182, MYH8, TMEM38B, TNNC2, HAS2, AGPAT5, CACNA1S, SLC25A4, LAMA4, NTRK3, KLHL41, ENO3, PRX, HSPA2, ACTC1, TMC6, PLXDC2, REEP1, MUSK, MYL11, PTPRK, SLC29A3, GSTM4, ACTN3, CSRP3, GMPR, FRMD6, MYOM3, F13A1, TNNT1

Column: 40478_2025_1933_MOESM1_ESM.docx-4-MAP1LC3C
Genes (52): SMDT1, LAMA4, OBSL1, COL6A3, LMOD2, SCUBE2, ATP8A2, PPFIA4, MLIP, TMOD1, WIPF3, FOXO4, SMPX, SGCA, ACOT11, MYH2, CTSH, CRIM1, CHMP2B, PAWR, ATP1A2, SCN5A, FRMD4A, MYH8, LMOD3, LARGE1, C1orf105, TNNT2, AKAP12, PAPPA, FGD4, ACTN2, LGALS1, PLCG1, DLG2, CDC20, TMOD2, CD9, TNNC1, S100A4, COX6A2, ANKRD44, DOK7, DMPK, PDE4DIP, KCNMA1, TBC1D8, RPS6KA5, GTSE1, SLC6A13, HOXA4, SHMT2

Column: 40478_2025_1933_MOESM1_ESM.docx-4-NEDD4L
Genes (54): CCDC50, PGAM2, MB, RBM24, OSR1, MYH6, SGCG, MYMK, ISYNA1, PKIA, ARMCX1, FOXO6, PYGM, MYPN, ABI3BP, ARHGAP9, PTHLH, PCDH9, ATP2A1, TNNT3, CRYAB, MGLL, CAVIN4, TCEAL1, PGBD5, MYL1, MYL11, NIPSNAP3B, LGALS1, PRR11, ERBB4, MT3, TMCC2, HSD17B8, RAB11FIP4, TNNC2, ACTA1, RAPSN, AK1, KIF1B, MYOM1, VGLL2, MEIS1, DNAJA4, GSN, SEMA4C, SHD, ENDOG, EYA4, CTDSPL, MYOG, SREBF2, NR4A1, MATN2
